Paper: PMC4278286
Gene lists read by software from the paper's tables and supplementary files (Rummagene). Names were converted to human gene symbols, whatever the organism studied; row order is not kept.

Column: oncoscience-01-0117.nxml--Gene
Caption: A ROC test was performed for the top **2**  Primer pairs used for the amplification of the top up/down-regulated and co-up/down-regulated genes, length of each PCR product and annealing temperature of each pairTop down-regulated genesNDUFA4L2PLIN2NNMTENO2AHNAK2NETO2CA9VWFCOL23A1EHD2NPHS2Top up-regulated genesCALB1RALYLKCNJ1KNG1SERPINA5CLDN8SLC12A3CA10ATP6V0A4ACTBRPL13AGAPDHCo-Up-regulated among four datasetsBTN3A3Co-up-regulated among three datasetsPDIA5BHLHE41SLC12A1VEGFACYBBARHGDIBNKG7ATP2B4CAV1EGLN3IGFBP3LAIR1NR3C1PFKPRNASETCo-down-regulated among four datasetsTMPRSS2
Genes (39): BTN3A3, CLDN8, NR3C1, NNMT, VWF, COXFA4L2, CA10, PFKP, ATP2B4, COL23A1, VEGFA, PDIA5, IGFBP3, PLIN2, NETO2, ACTB, CYBB, SLC12A1, LAIR1, BHLHE41, ATP6V0A4, SLC12A3, EGLN3, EHD2, CAV1, NPHS2, KCNJ1, RALYL, SERPINA5, CA9, GAPDH, ARHGDIB, ENO2, RPL13A, NKG7, AHNAK2, TMPRSS2, CALB1, KNG1
